Gene lists read by software from the paper's tables and supplementary files (Rummagene). Names were converted to human gene symbols, whatever the organism studied; row order is not kept.

Genes (263): IFIT3 RTP4 SLFN11 MALT1 TOMM70 CREBZF OAS3 DDX60L CD160 GATA3 CCR6 ERMAP MRPS18C NDUFV3 TMEM126A MX1 TNFSF8 CASP8 RPS3A TGFBR3 RPS24 TCF7 DEFB1 VPREB3 UBA52 PMAIP1 BTN2A2 MID2 SERPING1 NDUFAF8 SERINC5 NDUFB1 ELF1 PLD4 PIM2 CCR9 ZBTB26 CARD9 KIR2DL1 CCL8 TRIM5 FCGR3B ICOS MEFV P2RX7 RSAD2 LILRA4 NDUFAF7 MARCHF1 AZI2 PATZ1 FCGR2B ATP5MF AXL AIRE LAX1 MS4A2 CTSL DDX17 CD96 TREX1 CD164 ADGRB1 LIF BTN2A1 PANX1 EXOSC9 IL1RN TRIM6 FCGR3A MATR3 CCRL2 NT5C3A IL2RA SMPDL3B HERC5 SOCS1 PTPN11 TRIM32 RPL26L1 FRK ISG20 DDX21 SERPINB9 ZMYND11 PRF1 SPON2 TNFRSF4 HIC2 CCR2 NDUFS4 CR2 TRIM38 GPR183 GBP1 IGF2BP3 APOBEC3F PARP9 OTUD4 BNIP3L POLR3E TANK NDUFB3 TRIM52 KIR2DS5 NDUFA3 MICA TRIM22 APOBEC3B G3BP2 FAS RPL26 BTN3A1 CD80 TNFSF10 ACTA2 LY9 IL15 NOD2 COXFA4 RPL27 CXCR5 CCR7 RPS9 OAS1 BMPR1A BCL2 FOXP3 PARP14 IFI44L NDUFAF2 DDX60 RPL17 SMAD3 PIK3R1 RGS1 PRKRA SLFN13 ATP5ME IPO7 IRF7 ATP5F1A ZNF572 CAT TMEM186 OAS2 RIPK2 ZBTB37 RPL23 KIR2DS1 CBLB NDUFAF6 DDX3X PLPP6 IRF9 MFHAS1 SH2D1B IFIH1 G3BP1 RPL15 IFI6 ZCCHC3 RPS4Y1 IL27 TRIM14 RIGI MOV10 ZBP1 APOBEC3H IFI35 CLEC10A TRIM35 ZBTB6 MCOLN2 RPLP0 GBP3 RPL34 SLC25A14 IFI44 CD1D KIR3DL1 ETS1 DHX58 ZBTB20 ZBTB39 RPL9 MRPL13 NDUFC2 URI1 TNFSF15 MRPS11 IFIT1 ENPP1 ZBTB35 NDUFAF1 TLR7 ZC3HAV1 IFIT5 CCL28 IL7R CD40 OASL C2 ISG15 EIF4EBP2 KIR3DS1 TCF12 TLR3 RPL29 ZBTB25 JPH4 IFIT1B STAT2 SRC RPS7 UBE2L6 PML ATP1B1 ICOSLG IFI27 BMP6 CYSLTR2 MX2 ZBTB1 MTFR2 KLRG1 CDK6 ACKR3 DTX3L ZBTB2 PTGER4 RPS15A TNFSF9 XPR1 ZBTB33 EIF2AK2 KIR2DS2 CSF1 CCR5 MDH2 TRAF4 MRPL22 IFITM3 CCR1 CCR3 TNFSF4 BLK ENDOD1 SAMD9 PRDM1 TICAM2 RPL31 CCR4 N4BP3 SIRT1 ZBTB49 ZNF134 IFIT2 FAM111A CMKLR1 PLSCR1 STAT1 RPS27
Column: pone.0353559.s001.xlsx-S2_locked_genes-SYMBOL; pone.0353559.s001.xlsx-S3B_matched_genes-SYMBOL; pone.0353559.s001.xlsx-S3B_matched_genes-SYMBOL_UPPER; pone.0353559.s003.xlsx-S7C-requested_symbol; pone.0353559.s006.xlsx-S10E-deleted_gene_1

Genes (253): TRIM14 LY9 RPS3A IL15 ATP5ME LILRA4 NDUFAF1 TLR7 RPLP0 AIRE FCGR3B ZBTB25 UBE2L6 OASL TCF12 CCR7 ZBTB26 SH2D1B IPO7 APOBEC3F PRKRA BMPR1A SRC MFHAS1 CAT SLC25A14 TRIM22 NDUFB3 TNFSF10 ZNF134 CR2 RPS9 ZBTB2 PIK3R1 CD164 ZC3HAV1 RPL34 N4BP3 IFI27 MATR3 MX2 AZI2 SAMD9 IL27 BCL2 EXOSC9 BNIP3L CSF1 IFIT1B IL7R CLEC10A MID2 IFIT2 ELF1 CCR1 RSAD2 CD1D FAS NT5C3A ENPP1 PTGER4 FRK IFIT1 TNFSF8 ENDOD1 NDUFV3 IFIH1 BMP6 TRIM52 PANX1 MEFV RPL9 ZBTB37 RPL26L1 NDUFAF6 PLPP6 TRIM32 OAS1 IFI6 CARD9 SERINC5 ATP5F1A ZBP1 APOBEC3H CCR6 RPS7 ZBTB20 ZBTB33 OTUD4 MRPS11 SLFN11 BTN3A1 FOXP3 IFI44L SPON2 TRIM6 RPL23 GBP3 FAM111A STAT2 GATA3 XPR1 STAT1 CDK6 TRIM38 ERMAP DDX3X G3BP2 PML P2RX7 CCR3 MRPL13 DTX3L TCF7 MX1 MCOLN2 RIPK2 BTN2A2 PRF1 CMKLR1 KLRG1 IL1RN ETS1 GPR183 CASP8 IL2RA CD160 FCGR2B KIR2DS5 TRAF4 BLK C2 RTP4 ZCCHC3 EIF4EBP2 GBP1 MARCHF1 ZBTB49 ICOS CBLB AXL RPS24 VPREB3 ZBTB1 BTN2A1 CCR9 TNFSF4 CD80 HIC2 URI1 SERPING1 RPL27 MALT1 SLFN13 MOV10 IFIT5 LAX1 TNFRSF4 TMEM186 RPL15 G3BP1 SIRT1 ACKR3 MS4A2 TNFSF15 CD40 CCL8 ICOSLG ISG20 CTSL TRIM35 SMAD3 APOBEC3B OAS3 NDUFA3 ACTA2 PTPN11 NDUFS4 PARP9 TICAM2 KIR2DS1 CD96 IFI44 PIM2 PLD4 TOMM70 TLR3 IFIT3 DEFB1 CREBZF ZBTB35 MTFR2 ZMYND11 ADGRB1 ATP1B1 TMEM126A IRF9 ZBTB39 ZNF572 FCGR3A OAS2 NDUFAF2 TGFBR3 NOD2 LIF PRDM1 EIF2AK2 PATZ1 ZBTB6 TANK HERC5 PLSCR1 DHX58 DDX17 PMAIP1 NDUFB1 MDH2 PARP14 IFI35 RPL31 NDUFC2 CYSLTR2 KIR2DL1 SERPINB9 RIGI RPS15A KIR3DL1 CCR4 MRPS18C RPS4Y1 IFITM3 RPL29 TREX1 JPH4 TNFSF9 RPS27 RPL26 SOCS1 DDX60 RPL17 ATP5MF CCL28 SMPDL3B TRIM5 MRPL22 ISG15 IGF2BP3 IRF7 RGS1 UBA52 CCR5 DDX21 COXFA4
Column: pone.0353559.s003.xlsx-S7C-accepted_platform_symbols

Genes (223): ICOS ACTA2 CYSLTR2 MRPS18C ZBTB39 TRIM6 APOBEC3B ZC3HAV1 FRK TRIM35 TCF12 KIR2DS5 OAS2 MICA CLEC10A STAT1 SERINC5 RPS24 IFIT3 PRKRA RPS7 SPON2 IPO7 GBP1 CMKLR1 TREX1 RPS15A UBA52 DDX60 IFI27 BMP6 ZBTB33 ZBTB37 LILRA4 CCR6 EIF4EBP2 TRIM38 APOBEC3F VPREB3 ZBTB26 CBLB NDUFB1 ISG20 SAMD9 CR2 RTP4 IRF9 IGF2BP3 CCR5 ZBTB6 OASL LAX1 TGFBR3 XPR1 CREBZF NDUFAF2 DDX3X FCGR3B NDUFS4 ISG15 SOCS1 SLFN11 EIF2AK2 CCR3 SERPING1 TRIM5 SLFN13 ERMAP TRAF4 IRF7 TLR3 PIK3R1 NOD2 RPS3A MX2 BLK ENPP1 TANK KIR2DS2 RPL26 IFIT1 CCR7 CCR2 KIR3DL1 CD80 BTN2A2 TRIM32 TNFSF9 PML APOBEC3H AXL UBE2L6 ETS1 MALT1 PATZ1 RPL9 HIC2 ZBTB1 RPS9 EXOSC9 TMEM186 FAM111A SLC25A14 CARD9 ZBTB20 STAT2 DTX3L HERC5 BCL2 ZBTB35 DHX58 NDUFB3 ZBTB25 P2RX7 IL7R RSAD2 CD40 MEFV TNFSF8 OAS3 IL15 IFIH1 TNFSF10 PLSCR1 TRIM14 MRPS11 CD96 CDK6 FOXP3 BNIP3L TICAM2 RGS1 IL1RN TRIM52 TLR7 SRC RPS27 RPL27 SMAD3 RIPK2 CCL8 PARP14 RPLP0 ZNF134 IFI44L MDH2 MX1 IFI44 ATP1B1 NDUFAF1 IFITM3 RPL29 MOV10 JPH4 IL2RA CTSL OTUD4 TMEM126A CD164 KLRG1 TNFSF4 PANX1 PIM2 NDUFC2 RPL15 GATA3 ZBTB2 MFHAS1 NDUFA3 OAS1 TCF7 BMPR1A TRIM22 SH2D1B IFIT2 SMPDL3B CD1D RPL31 SERPINB9 PTGER4 AIRE KIR2DS1 FCGR3A DEFB1 BTN2A1 SIRT1 MCOLN2 IFI6 BTN3A1 CASP8 LIF N4BP3 KIR2DL1 COXFA4 ICOSLG TNFRSF4 CSF1 TNFSF15 PARP9 RPL34 NDUFV3 DDX17 PMAIP1 G3BP1 ZNF572 PLD4 MRPL22 PRDM1 ENDOD1 G3BP2 MATR3 ZMYND11 MID2 IFI35 PTPN11 RPS4Y1 CD160 IFIT5 CCR1 LY9 ZCCHC3 MRPL13 RPL26L1
Column: pone.0353559.s003.xlsx-S7C-alias_platform_symbols

Genes (255): CXCR5 RIPK2 ZBP1 CD40 RGS1 PMAIP1 NDUFV3 SOCS1 TCF12 MTFR2 PML MDH2 IL2RA PTPN11 SIRT1 TICAM2 NDUFAF1 OAS2 FRK TRIM32 MRPL13 CD164 RPL26 MX2 TGFBR3 APOBEC3F TCF7 EIF2AK2 P2RX7 IGF2BP3 RPL26L1 CASP8 LILRA4 CCL28 ZBTB1 APOBEC3B CMKLR1 ICOSLG NOD2 BNIP3L TNFSF9 ISG15 EXOSC9 MATR3 TREX1 TRIM52 PLPP6 PARP14 G3BP2 DHX58 TRIM35 DEFB1 CCR1 CARD9 PTGER4 AIRE TOMM70 IL15 CTSL IFI6 OASL ERMAP UBA52 ZBTB25 CD80 PRKRA RPS9 UBE2L6 ICOS NDUFAF7 PARP9 IFIT2 JPH4 ETS1 ELF1 SLFN13 SAMD9 IFIT1 TNFRSF4 ZBTB2 ENPP1 ATP5F1A GBP3 TRIM14 BTN3A1 PANX1 RPS3A TLR7 RPLP0 KIR2DS1 ZC3HAV1 MID2 MOV10 COXFA4 HIC2 STAT2 RPS27 IL1RN MEFV MALT1 FAS HERC5 ATP5MF XPR1 CSF1 RPS15A PLSCR1 TMEM186 ACTA2 SRC PATZ1 MS4A2 PLD4 MCOLN2 BMP6 PIK3R1 TNFSF4 FCGR2B IFI35 N4BP3 LIF CCR7 CCR6 ZBTB37 ZBTB26 SLFN11 CCL8 RPL17 MFHAS1 IRF9 CYSLTR2 RPL9 IL27 TANK KIR2DL1 RPL23 BTN2A1 MX1 IFITM3 ZBTB39 SMAD3 BLK AXL SERPINB9 MRPL22 DTX3L IFIH1 MRPS18C IFI27 ENDOD1 BTN2A2 SPON2 LAX1 OAS3 BCL2 PRDM1 ZBTB49 C2 SH2D1B ACKR3 CCR5 ISG20 SMPDL3B FAM111A CCR4 IFI44 RPL31 RIGI TRIM38 NDUFB3 KIR2DS5 ATP5ME IFIT1B RTP4 STAT1 PRF1 CAT DDX60 ZCCHC3 NDUFAF6 NDUFS4 AZI2 MRPS11 TNFSF8 KIR3DL1 DDX17 MARCHF1 LY9 ZMYND11 NDUFA3 NDUFC2 CD96 PIM2 NDUFB1 ZNF572 IFI44L SERPING1 IFIT3 TNFSF15 CDK6 RSAD2 RPS7 FCGR3A TLR3 NT5C3A G3BP1 ZBTB35 OTUD4 ADGRB1 TMEM126A NDUFAF2 BMPR1A ZBTB20 APOBEC3H FCGR3B FOXP3 EIF4EBP2 RPL15 CLEC10A CREBZF TRIM6 TNFSF10 DDX21 CBLB CCR9 TRIM5 TRIM22 RPS4Y1 RPL29 CCR3 SERINC5 OAS1 ZBTB6 RPS24 KLRG1 IRF7 ATP1B1 RPL27 IL7R CR2 URI1 IPO7 RPL34 ZBTB33 GATA3 ZNF134 DDX3X IFIT5 CD1D VPREB3 SLC25A14 GPR183 TRAF4 CD160 GBP1
Column: pone.0353559.s003.xlsx-S7D-requested_symbol; pone.0353559.s003.xlsx-S7D-platform_symbol

Genes (252): KIR3DL1 GBP1 SMAD3 PTPN11 ZBP1 NDUFC2 BMP6 BLK MRPS18C TRAF4 ERMAP SERPING1 RPS27 SLC25A14 BMPR1A MRPL22 LILRA4 CMKLR1 CXCR5 MDH2 NDUFV3 TNFRSF4 EIF2AK2 OASL ISG20 BTN2A2 LAX1 TRIM38 ACKR3 RPL34 ZBTB26 HIC2 ENPP1 KIR2DL1 EIF4EBP2 IRF7 ACTA2 KLRG1 PLPP6 PTGER4 CCR1 NDUFS4 CCL8 TRIM6 TLR7 MRPL13 SLFN11 FAS PRKRA EXOSC9 TANK BNIP3L AXL TRIM52 MEFV AIRE MFHAS1 ATP5F1A MALT1 RIGI SERINC5 IFI44L NDUFB1 UBA52 RIPK2 RPS4Y1 ZMYND11 IFIT1 OAS1 DDX60 XPR1 RGS1 TNFSF8 IL7R IFIH1 RPL17 KIR2DS1 BTN3A1 DDX21 G3BP2 ETS1 ENDOD1 SRC RTP4 CCR3 CSF1 CD96 NT5C3A APOBEC3F LIF TRIM5 ZBTB35 TRIM14 NOD2 IFIT5 FCGR2B IFI44 MOV10 SH2D1B TOMM70 CCR9 LY9 IRF9 PATZ1 G3BP1 CBLB N4BP3 DTX3L ZBTB49 ZBTB1 CCR5 CD80 RSAD2 ZBTB37 JPH4 DHX58 SLFN13 TRIM35 ZBTB20 OAS2 RPL27 IFI27 MTFR2 CCL28 MARCHF1 GATA3 IPO7 TCF12 RPS9 PARP9 KIR2DS5 OTUD4 PRF1 SMPDL3B IFI35 PML CD40 IFIT2 TNFSF10 FCGR3B CCR6 RPL26 UBE2L6 TCF7 NDUFA3 CLEC10A TNFSF4 PLSCR1 TREX1 ZBTB39 IL1RN SIRT1 OAS3 HERC5 ZBTB6 IFI6 RPL26L1 FAM111A TRIM32 COXFA4 CDK6 TICAM2 P2RX7 ZNF134 TLR3 ICOSLG PIK3R1 ZC3HAV1 APOBEC3B TNFSF9 CR2 RPS7 MRPS11 TGFBR3 DEFB1 PMAIP1 CREBZF PLD4 RPS24 RPL23 ZBTB25 ZBTB33 IL27 AZI2 ZCCHC3 ZNF572 MX1 RPL29 RPS3A IFIT1B RPL15 IFIT3 IL2RA TMEM186 ADGRB1 SOCS1 TRIM22 CASP8 RPL9 CTSL APOBEC3H MATR3 ATP5ME PARP14 FOXP3 VPREB3 RPS15A NDUFB3 SAMD9 IGF2BP3 PANX1 ATP5MF DDX17 TNFSF15 CCR7 ELF1 STAT1 ATP1B1 SERPINB9 C2 CCR4 IFITM3 MCOLN2 FRK MS4A2 BTN2A1 CD160 BCL2 RPLP0 CARD9 PIM2 NDUFAF2 ISG15 ZBTB2 CD164 CD1D SPON2 CAT GPR183 IL15 FCGR3A RPL31 GBP3 CYSLTR2 ICOS TMEM126A DDX3X MX2 PRDM1 NDUFAF1 STAT2 MID2
Column: pone.0353559.s003.xlsx-S7D-platform_ilmn_gene

Genes (33): IFI27 TRIM6 IFI44L ATP5ME ISG15 SERINC5 SLC25A14 N4BP3 PTPN11 CMKLR1 TREX1 VPREB3 CAT ERMAP KIR2DS2 RPL27 CCL8 TANK DDX3X OAS2 DEFB1 RPS9 TOMM70 NDUFAF6 NDUFAF7 BNIP3L RPS4Y1 ZBTB20 ISG20 EIF4EBP2 RGS1 UBA52 CSF1
Column: pone.0353559.s006.xlsx-S10D-deleted_gene_1

Genes (22): IFI6 UBA52 TANK SH2D1B ZBTB39 IFIT1B TOMM70 TREX1 MRPS11 NDUFAF2 DEFB1 ISG20 OAS2 SLC25A14 TMEM186 RPS4Y1 ZBTB20 RPS9 KIR2DS5 RGS1 ZC3HAV1 NDUFAF1
Column: pone.0353559.s006.xlsx-S10D-deleted_gene_2

Genes (259): DEFB1 ZNF572 IL1RN CDK6 STAT1 SLC25A14 GPR183 ATP5MF SERPING1 CARD9 TNFRSF4 KLRG1 ENDOD1 IFIT1B BMPR1A SMPDL3B FOXP3 IRF9 IL7R FAS SERPINB9 CD80 CCR1 ZBTB20 CREBZF FAM111A RGS1 RTP4 TNFSF9 PARP9 CYSLTR2 CD96 MS4A2 ZBTB37 NDUFAF8 RPL26L1 TNFSF4 CLEC10A PANX1 TREX1 CD1D KIR3DL1 IFI6 IFIT1 RPS3A PTPN11 FRK OTUD4 ZBP1 PLPP6 TRIM38 CCR5 TRIM35 COXFA4 DDX3X ISG20 ZBTB6 IFI35 NT5C3A PRDM1 LY9 OASL TNFSF10 ZBTB33 SRC TANK TGFBR3 ADGRB1 RPL23 FCGR3B NDUFAF6 URI1 MDH2 ZBTB1 FCGR2B SOCS1 APOBEC3F CSF1 RPS7 BCL2 DDX60 SIRT1 ISG15 OAS1 TRIM32 TRIM52 VPREB3 IL27 ELF1 RPS9 SERINC5 RPS27 IFIH1 CCR6 RPL15 TRIM5 FCGR3A BTN3A1 DTX3L GBP1 MID2 RPL34 RPL27 MICA TMEM186 RPL26 MX1 DHX58 CD40 PARP14 PIM2 CMKLR1 BTN2A2 CCR7 CAT ENPP1 ZBTB49 ZBTB26 MTFR2 NDUFC2 ZBTB2 HIC2 OAS2 CR2 BNIP3L TOMM70 BTN2A1 KIR2DS2 G3BP2 LIF GBP3 MARCHF1 TRIM6 IRF7 MRPL22 ATP5ME MRPL13 IFI44L CCR4 MFHAS1 RSAD2 DDX17 TICAM2 TLR3 MEFV IL2RA SH2D1B ETS1 MRPS11 ATP1B1 TCF12 XPR1 KIR2DS5 APOBEC3H IFIT2 EXOSC9 RPL29 RPL9 BMP6 RPLP0 PATZ1 KIR2DS1 CCR9 RPL17 NDUFS4 TRIM14 TRIM22 IFITM3 IPO7 GATA3 TLR7 SLFN11 ZBTB39 CCL8 MALT1 ZC3HAV1 RPS4Y1 TNFSF8 PTGER4 KIR2DL1 EIF2AK2 OAS3 SAMD9 BLK SPON2 N4BP3 NDUFA3 JPH4 TMEM126A PIK3R1 PML DDX60L RIPK2 NDUFV3 TRAF4 CCRL2 P2RX7 CD164 NDUFAF2 IFIT5 ZBTB35 ZNF134 C2 NOD2 IGF2BP3 CASP8 ERMAP KIR3DS1 CXCR5 DDX21 CCR3 ZMYND11 MCOLN2 NDUFB1 PRKRA RIGI RPS24 ZBTB25 MX2 IFI27 RPS15A IL15 SMAD3 CCR2 POLR3E G3BP1 NDUFB3 ICOSLG UBE2L6 AIRE AXL MOV10 CBLB CD160 APOBEC3B MATR3 LILRA4 PMAIP1 IFIT3 NDUFAF1 IFI44 TNFSF15 TCF7 PLD4 ICOS CTSL ZCCHC3 STAT2 UBA52 AZI2 NDUFAF7 PRF1 SLFN13 HERC5 PLSCR1 MRPS18C LAX1 CCL28 RPL31
Column: pone.0353559.s006.xlsx-S10E-deleted_gene_2

Paper: PMC13561310
